Paper: PMC7451839
Source: Rummagene, which extracts columns of genes from supplementary tables. Genes are given as human symbols even where the study used another organism, and not in the table's order.

Column: PAN_2020_v24n2_1.nxml--Gene
Caption: °C, and 1 min at 72 °C. The primer sequences used are listed in **Table 1**  Primer sequences for RT-PCRGAPDHPDHGLUT4FAT/CD36PCCSGYS2
Genes (6): PDP1, GYS2, GAPDH, SLC2A4, PC, CS
